Paper: PMC6492526
Gene lists read by software from the paper's tables and supplementary files (Rummagene). Names were converted to human gene symbols, whatever the organism studied; row order is not kept.

Column: Table_2.xlsx-Table_2S-Unnamed_16
Caption: ranged from 0.0125 to 0.075 of which 342 SNPs had a MAF = 0.0375 (**Supplementary Table S2**)  Click here for additional data file
Genes (141): ABCA5 ABI3BP ADCY2 AGL ANKRD44 ANKS1B ARHGAP24 ARHGEF12 ARRDC3 B3GNT7 BBS9 CACNA1F CACNA2D3 CADM2 CALD1 CELF1 CENPH CEP128 CFAP61 CHRNA9 CLYBL CNGB3 CNTNAP4 COL15A1 COL23A1 CPEB2 CRHR2 CRIM1 D2HGDH DDX10 DDX20 DKK2 DLG2 DNAH5 DNAJC2 DNMBP DOCK11 DPP6 DPYS EIF2B3 EPC2 ERC1 ERG ESR1 ESRRG ETV4 FAF1 FBXL4 FBXW4 FHIT FTO GFPT2 GMPR2 GPHRA GSN HDAC8 HDAC9 HS3ST4 IL13RA1 IL1RAPL2 ITGB6 KIAA1217 LRRC40 LRRC69 MAP3K1 METAP1 MTA3 MVB12B NCKAP5 NELL2 NEMP1 NPAS3 NPHP1 NSD1 OLFM3 ORC3 PCCA PCDH1 PCDH11X PCDH7 PFKFB4 PGD PHC3 PHF8 PIK3C2A PKN2 PLEKHM3 PLPPR1 PLXDC2 PPFIA2 PRKAG3 PRKCB PTPN4 PURG PUS7L QTMAN R3HDM1 RAB27B RAB9A RNF144B ROCK2 RPTOR SCAF8 SCFD2 SLC1A1 SLC20A2 SLC44A1 SLC44A4 SLC67A1 SLC8A1 SLC9A9 SNTB1 SNX24 SORCS1 SRBD1 ST3GAL3 STAB2 STAU1 TAFA1 TBC1D22A TEFM TLE1 TMEM132D TMEM168 TMEM192 TMEM67 TMPRSS7 TOX TRDN TRHR TRPS1 TSC22D1 UBE2H UNC80 USO1 USP12 USP47 WDFY4 ZCCHC7 ZNF385B ZNF484

Column: Table_3.xlsx-69_alpaca-dromerary_SNPs-Unnamed_6
Caption: SNPs of the 69 SNPs were localized in similarly annotated dromedary and alpaca genes (**Supplementary Table S3**)  Click here for additional data file
Genes (30): APPL2 CACNA2D3 CADM1 CD47 COL15A1 COL23A1 CPEB2 CRIM1 ERG ESRRG FAF1 GNPTAB GSN ITGB6 MVB12B NPAS3 NSD1 OLFM3 PCDH1 PKN2 PRKCSH SETD7 SLC44A4 SNTB1 TLE1 TOX TSC22D1 UBE2H UNC13B USP47

Column: Table_3.xlsx-Genome_alignments_of_genes-Unnamed_1
Caption: SNPs of the 69 SNPs were localized in similarly annotated dromedary and alpaca genes (**Supplementary Table S3**)  Click here for additional data file
Genes (27): APPL2 CACNA2D3 CD47 COL15A1 COL23A1 CPEB2 CRIM1 ERG ESRRG FAF1 GSN ITGB6 MVB12B NPAS3 NSD1 OLFM3 PCDH1 PKN2 PRKCSH SLC44A4 SNTB1 TLE1 TOX TSC22D1 UBE2H UNC13B USP47

Column: Table_3.xlsx-Genome_alignments_of_genes-Unnamed_2
Caption: SNPs of the 69 SNPs were localized in similarly annotated dromedary and alpaca genes (**Supplementary Table S3**)  Click here for additional data file
Genes (29): APPL2 CACNA2D3 CADM1 CD47 COL15A1 COL23A1 CPEB2 CRIM1 ERG ESRRG FAF1 GSN ITGB6 MVB12B NPAS3 NSD1 OLFM3 PCDH1 PKN2 PRKCSH SETD7 SLC44A4 SNTB1 TLE1 TOX TSC22D1 UBE2H UNC13B USP47
